Paper: PMC10666135
Source: Rummagene, which extracts columns of genes from supplementary tables. Genes are given as human symbols even where the study used another organism, and not in the table's order.

Column: ao3c04360.nxml--atoms
Caption: The 1H NMR (400 MHz) and 1**3**  13C-NMR Chemical Shift δ (ppm) (Figures S10–S14)C1C2C3C4C5C6C7C8C9C10C11C12C13C14C15C16C17C18
Genes (11): BBS9, C12orf57, C2, C3, C4A, C5, C6, C7, C9, PLAC8, SUPT20H
